Source: Rummagene, which extracts columns of genes from supplementary tables. Genes are given as human symbols even where the study used another organism, and not in the table's order.

Genes (34): BCORL1, IDH1, KIT, ETNK1, CSF3R, KMT2C, CUX1, BCOR, ETV6, IDH2, GNAS, JAK3, ANKRD26, DNMT3A, ATM, CALR, ABL1, MPL, JAK1, ASXL1, DDX41, KRAS, CBL, JAK2, GATA2, EZH2, CEBPA, IKZF1, GATA1, EP300, CSMD1, KMT2D, BRAF, FLT3
Column: 12887_2023_4492_MOESM1_ESM.docx-0-Gene
Caption: basis of their known or suspected involvement in the pathogenesis of myeloid cancers.(Supplemental Table **1**)  Supplementary Material 1

Genes (33): NOTCH1, NFE2, RUNX1, PHF6, NPM1, NF1, SUZ12, PRPF8, U2AF2, PTEN, SF3B1, SRSF2, PTPN11, NRAS, SETBP1, SMC3, ROBO2, SF3A1, PDGFRA, SH2B3, PIGA, PRPF40B, TET2, ROBO1, SMC1A, TP53, SF1, WT1, RAD21, SRP72, U2AF1, STAG2, ZRSR2
Column: 12887_2023_4492_MOESM1_ESM.docx-0-Gene_1
Caption: basis of their known or suspected involvement in the pathogenesis of myeloid cancers.(Supplemental Table **1**)  Supplementary Material 1

Paper: PMC10773107
